Source: Rummagene, which extracts columns of genes from supplementary tables. Genes are given as human symbols even where the study used another organism, and not in the table's order.

Genes (716): A1CF, ABI1, ABL1, ABL2, ACKR3, ACSL3, ACSL6, ACVR1, ACVR2A, AFDN, AFF1, AFF3, AFF4, AKAP9, AKT1, AKT2, AKT3, ALDH2, ALK, AMER1, ANK1, APC, APOBEC3B, AR, ARAF, ARHGAP26, ARHGAP5, ARHGEF10, ARHGEF10L, ARHGEF12, ARID1A, ARID1B, ARID2, ARNT, ASPSCR1, ASXL1, ASXL2, ATF1, ATIC, ATM, ATP1A1, ATP2B3, ATR, ATRX, AXIN1, AXIN2, B2M, BAP1, BARD1, BAX, BAZ1A, BCL10, BCL11A, BCL11B, BCL2, BCL2L12, BCL3, BCL6, BCL7A, BCL9, BCL9L, BCLAF1, BCOR, BCORL1, BCR, BIRC3, BIRC6, BLM, BMP5, BMPR1A, BRAF, BRCA1, BRCA2, BRD3, BRD4, BRIP1, BTG1, BTK, BUB1B, CACNA1D, CALR, CAMTA1, CANT1, CARD11, CARS1, CASP3, CASP8, CASP9, CBFA2T3, CBFB, CBL, CBLB, CBLC, CCDC6, CCNB1IP1, CCNC, CCND1, CCND2, CCND3, CCNE1, CCR4, CCR7, CD209, CD274, CD28, CD74, CD79A, CD79B, CDC73, CDH1, CDH10, CDH11, CDH17, CDK12, CDK4, CDK6, CDKN1A, CDKN1B, CDKN2A, CDKN2C, CDX2, CEBPA, CEP43, CEP89, CHCHD7, CHD2, CHD4, CHEK2, CHIC2, CHST11, CIC, CIITA, CLIP1, CLP1, CLTC, CLTCL1, CNBD1, CNBP, CNOT3, CNTNAP2, CNTRL, COL1A1, COL2A1, COL3A1, COX6C, CPEB3, CREB1, CREB3L1, CREB3L2, CREBBP, CRLF2, CRNKL1, CRTC1, CRTC3, CSF1R, CSF3R, CSMD3, CTCF, CTNNA2, CTNNB1, CTNND1, CTNND2, CUL3, CUX1, CXCR4, CYLD, CYP2C8, CYSLTR2, DAXX, DCAF12L2, DCC, DCTN1, DDB2, DDIT3, DDR2, DDX10, DDX3X, DDX5, DDX6, DEK, DGCR8, DICER1, DNAJB1, DNM2, DNMT3A, DROSHA, EBF1, ECT2L, EED, EGFR, EIF1AX, EIF3E, EIF4A2, ELF3, ELF4, ELK4, ELL, ELN, EML4, EP300, EPAS1, EPHA3, EPHA7, EPS15, ERBB2, ERBB3, ERBB4, ERC1, ERCC2, ERCC3, ERCC4, ERCC5, ERG, ESR1, ETNK1, ETV1, ETV4, ETV5, ETV6, EWSR1, EXT1, EXT2, EZH2, EZR, FAM131B, FAM135B, FAM47C, FANCA, FANCC, FANCD2, FANCE, FANCF, FANCG, FAS, FAT1, FAT3, FAT4, FBLN2, FBXO11, FBXW7, FCGR2B, FCRL4, FEN1, FES, FEV, FGFR1, FGFR2, FGFR3, FGFR4, FH, FHIT, FIP1L1, FKBP9, FLCN, FLI1, FLNA, FLT3, FLT4, FNBP1, FOXA1, FOXL2, FOXO1, FOXO3, FOXO4, FOXP1, FOXR1, FSTL3, FUBP1, FUS, GAS7, GATA1, GATA2, GATA3, GLI1, GMPS, GNA11, GNAQ, GNAS, GOLGA5, GOPC, GPC3, GPC5, GPHN, GRIN2A, GRM3, H3-3A, H3-3B, H3C2, H4C9, HERPUD1, HEY1, HIF1A, HIP1, HLA-A, HLF, HMGA1, HMGA2, HNF1A, HNRNPA2B1, HOOK3, HOXA11, HOXA13, HOXA9, HOXC11, HOXC13, HOXD11, HOXD13, HRAS, HSP90AA1, HSP90AB1, ID3, IDH1, IDH2, IGF2BP2, IGH, IGK, IGL, IKBKB, IKZF1, IL2, IL21R, IL6ST, IL7R, IRF4, IRS4, ISX, ITGAV, ITK, JAK1, JAK2, JAK3, JAZF1, JUN, KAT6A, KAT6B, KAT7, KCNJ5, KDM5A, KDM5C, KDM6A, KDR, KDSR, KEAP1, KIAA1549, KIF5B, KIT, KLF4, KLF6, KLK2, KMT2A, KMT2C, KMT2D, KNL1, KNSTRN, KRAS, KTN1, LARP4B, LASP1, LATS1, LATS2, LCK, LCP1, LEF1, LEPROTL1, LHFPL6, LIFR, LMNA, LMO1, LMO2, LPP, LRIG3, LRP1B, LSM14A, LYL1, LZTR1, MACC1, MAF, MAFB, MALT1, MAML2, MAP2K1, MAP2K2, MAP2K4, MAP3K1, MAP3K13, MAPK1, MAX, MB21D2, MDM2, MDM4, MECOM, MED12, MEN1, MET, MGMT, MITF, MLF1, MLH1, MLLT1, MLLT10, MLLT11, MLLT3, MLLT6, MN1, MNX1, MPL, MRTFA, MSH2, MSH6, MSI2, MSN, MTCP1, MTOR, MUC1, MUC16, MUC4, MUTYH, MYB, MYC, MYCL, MYCN, MYD88, MYH11, MYH9, MYO5A, MYOD1, N4BP2, NAB2, NACA, NBEA, NBN, NCKIPSD, NCOA1, NCOA2, NCOA4, NCOR1, NCOR2, NDRG1, NF1, NF2, NFATC2, NFE2L2, NFIB, NFKB2, NFKBIE, NIN, NKX2-1, NONO, NOTCH1, NOTCH2, NPM1, NR4A3, NRAS, NRG1, NSD1, NSD2, NSD3, NT5C2, NTHL1, NTRK1, NTRK3, NUMA1, NUP214, NUP98, NUTM1, NUTM2B, NUTM2D, OLIG2, OMD, P2RY8, PABPC1, PAFAH1B2, PALB2, PATZ1, PAX3, PAX5, PAX7, PAX8, PBRM1, PBX1, PCBP1, PCM1, PDCD1LG2, PDE4DIP, PDGFB, PDGFRA, PDGFRB, PER1, PHF6, PHOX2B, PICALM, PIERCE2, PIK3CA, PIK3CB, PIK3R1, PIM1, PLAG1, PLCG1, PML, PMS1, PMS2, POLD1, POLE, POLG, POLQ, POT1, POU2AF1, POU5F1, PPARG, PPFIBP1, PPM1D, PPP2R1A, PPP6C, PRCC, PRDM1, PRDM16, PRDM2, PREX2, PRF1, PRKACA, PRKAR1A, PRKCB, PRPF40B, PRRX1, PSIP1, PTCH1, PTEN, PTK6, PTPN11, PTPN13, PTPN6, PTPRB, PTPRC, PTPRD, PTPRK, PTPRT, PWWP2A, QKI, RABEP1, RAC1, RAD17, RAD21, RAD51B, RAF1, RALGDS, RANBP2, RAP1GDS1, RARA, RB1, RBM10, RBM15, RECQL4, REL, RET, RFWD3, RGPD3, RGS7, RHOA, RHOH, RMI2, RNF213, RNF43, ROBO2, ROS1, RPL10, RPL22, RPL5, RPN1, RSPO2, RSPO3, RUNX1, RUNX1T1, S100A7, SALL4, SBDS, SDC4, SDHA, SDHAF2, SDHB, SDHC, SDHD, SET, SETBP1, SETD1B, SETD2, SETDB1, SF3B1, SFPQ, SFRP4, SGK1, SH2B3, SH3GL1, SHTN1, SIRPA, SIX1, SIX2, SKI, SLC34A2, SLC45A3, SMAD2, SMAD3, SMAD4, SMARCA4, SMARCB1, SMARCD1, SMARCE1, SMC1A, SMO, SND1, SNX29, SOCS1, SOX2, SOX21, SPECC1, SPEN, SPOP, SRC, SRGAP3, SRSF2, SRSF3, SS18, SS18L1, SSX1, SSX2, SSX4, STAG1, STAG2, STAT3, STAT5B, STAT6, STIL, STK11, STRN, SUFU, SUZ12, SYK, TAF15, TAL1, TAL2, TBL1XR1, TBX3, TCEA1, TCF12, TCF3, TCF7L2, TCL1A, TEC, TENT5C, TERT, TET1, TET2, TFE3, TFEB, TFG, TFPT, TFRC, TGFBR2, THRAP3, TLX1, TLX3, TMEM127, TMPRSS2, TNC, TNFAIP3, TNFRSF14, TNFRSF17, TOP1, TP53, TP63, TPM3, TPM4, TPR, TRA, TRAF7, TRB, TRD, TRIM24, TRIM27, TRIM33, TRIP11, TRRAP, TSC1, TSC2, TSHR, U2AF1, UBR5, USP44, USP6, USP8, VAV1, VHL, VTI1A, WAS, WDCP, WIF1, WNK2, WRN, WT1, WWTR1, XPA, XPC, XPO1, YWHAE, ZBTB16, ZCCHC8, ZEB1, ZFHX3, ZMYM2, ZMYM3, ZNF331, ZNF384, ZNF429, ZNF479, ZNF521, ZNRF3, ZRSR2
Column: mmc3.xlsx-Cancer_Gene_Census_CGC-Supplementary_Table_2_Gold_standard_cancer-specific_gene_role_validation_datasets_Cancer_Gene_Census_CGC
Caption: gold standard datasets (including overlap with gene roles and tumor-specific gene roles; Figure 2C; **Tables S2**)  Table S2. Gold standard datasets, related to Figure 2

Genes (124): ABL1, ACVR1B, AKT1, ALK, AMER1, APC, AR, ARID1A, ARID1B, ARID2, ASXL1, ATM, ATRX, AXIN1, B2M, BAP1, BCL2, BCOR, BRAF, BRCA1, BRCA2, CARD11, CASP8, CBL, CDC73, CDH1, CDKN2A, CEBPA, CIC, CREBBP, CRLF2, CSF1R, CTNNB1, CYLD, DAXX, DNMT1, DNMT3A, EGFR, EP300, ERBB2, EZH2, FBXW7, FGFR2, FGFR3, FLT3, FOXL2, FUBP1, GATA1, GATA2, GATA3, GNA11, GNAQ, GNAS, H3-3A, H3C2, HNF1A, HRAS, IDH1, IDH2, JAK1, JAK2, JAK3, KDM5C, KDM6A, KIT, KLF4, KMT2C, KRAS, MAP2K1, MAP3K1, MED12, MEN1, MET, MLH1, MPL, MSH2, MSH6, MYD88, NCOR1, NF1, NF2, NFE2L2, NOTCH1, NOTCH2, NPM1, NRAS, PAX5, PBRM1, PDGFRA, PHF6, PIK3CA, PIK3R1, PPP2R1A, PRDM1, PTCH1, PTEN, PTPN11, RB1, RET, RNF43, RUNX1, SETBP1, SETD2, SF3B1, SMAD2, SMAD4, SMARCA4, SMARCB1, SMO, SOCS1, SOX9, SPOP, SRSF2, STAG2, STK11, TET2, TNFAIP3, TP53, TRAF7, TSC1, TSHR, U2AF1, VHL, WT1
Column: mmc3.xlsx-Vogelstein_2019_20_20_rule-Supplementary_Table_2_Gold_standard_gene_role_validation_datasets_Vogelstein_et_al_2019_20_20_rule
Caption: gold standard datasets (including overlap with gene roles and tumor-specific gene roles; Figure 2C; **Tables S2**)  Table S2. Gold standard datasets, related to Figure 2

Genes (198): ABCB1, ACVR1B, ADAM10, ADCY1, AFDN, AJUBA, AK9, AKAP9, AKT1, ANKRD12, APAF1, APC, ARHGAP35, ARHGEF6, ARID1A, ARID2, ARID5B, ASPM, ASXL1, ATM, ATR, ATRX, AXIN2, B2M, BAP1, BCLAF1, BCOR, BLM, BLTP1, BRAF, BRCA1, BRCA2, CAD, CARM1, CASP8, CAST, CBFB, CCAR1, CCND1, CDC73, CDH1, CDK12, CDKN1A, CDKN1B, CDKN2A, CEBPA, CFH, CHD4, CHD8, CHEK2, CIC, CLTC, CSDE1, CTCF, CTNNB1, CTNND1, CTTN, CUL1, CYLD, DDX5, DHX9, DICER1, DNMT3A, EEF1A1, EGFR, EIF4A2, ELF3, EP300, ERBIN, ERCC2, EZH2, FBN2, FBXW7, FGFR2, FGFR3, FLT3, FN1, FOXA1, FOXA2, GATA3, GNAI1, GNAS, GOLGA5, GOT2, GPS2, H3-5, HGF, HLA-A, HLA-B, HMGXB4, HRAS, HSP90AB1, HSPA8, IDH1, IDH2, IRS2, KALRN, KDM5C, KDM6A, KEAP1, KIT, KMT2A, KMT2C, KRAS, LCP1, LZTR1, MAP2K4, MAP3K1, MAP3K4, MAST2, MAX, MECOM, MED12, MED17, METTL14, MMP2, MTOR, MYB, MYH9, NBPF10, NCOR1, NCOR2, NEDD4L, NF1, NFE2L2, NOTCH1, NPM1, NR4A2, NRAS, NSD1, NSD2, NSD3, NUP93, NUP98, PABPC1, PBRM1, PCBP1, PHF6, PIK3CA, PIK3CB, PIK3R1, PIP5K1A, PLCG1, PPP2R1A, PRKAR1A, PRPF8, PTEN, PTPN11, RAC1, RAD21, RASA1, RB1, RHEB, RHOA, RNF43, RPGR, RPL22, RPL5, RPSA2, RUNX1, SETD2, SF3B1, SIN3A, SMAD2, SMAD4, SMARCA4, SMC1A, SOS1, SOX17, SPOP, STAG2, STK11, SUZ12, SYNE1, TAF1, TBL1XR1, TBX3, TCF12, TCF7L2, TET2, TFDP1, TGFBR2, TJP2, TOM1, TP53, TP53BP1, TRIO, TXNIP, U2AF1, VHL, WT1, ZFHX3, ZFP36L1, ZFP36L2, ZMYM2, ZNF814, ZNF844, ZNF91
Column: mmc3.xlsx-OncodriveROLE-Supplementary_Table_2_Gold_standard_gene_role_validation_datasets_OncodriveROLE
Caption: gold standard datasets (including overlap with gene roles and tumor-specific gene roles; Figure 2C; **Tables S2**)  Table S2. Gold standard datasets, related to Figure 2

Genes (400): ABCA7, ACVR1B, ACVR2A, ADGRE3, AFDN, AJUBA, AKT1, ALB, ALDOB, ALK, AMBRA1, AMER1, AMOT, ANKRD46, APC, AR, ARHGAP35, ARID1A, ARID1B, ARID2, ARID4B, ARL15, ARMCX1, ASXL1, ASXL2, ATAD2, ATG14, ATG5, ATM, ATRX, ATXN2, AXIN1, B2M, BABAM2, BAP1, BCL9, BCLAF1, BCOR, BIRC6, BLVRA, BRAF, BRCA1, BRCA2, BRD7, BRWD3, BTBD7, BTRC, C12orf57, C2CD5, C3orf62, C8orf34, CAMKV, CAPG, CASP8, CBFB, CBX4, CCAR1, CCDC117, CCDC88A, CCM2, CCNC, CCND1, CCR3, CD1D, CD79B, CDC50A, CDC73, CDCP1, CDH1, CDK12, CDK4, CDKN1A, CDKN1B, CDKN2A, CEBPA, CELF1, CENPB, CEP128, CFAP300, CHD2, CHD4, CHD8, CHEK2, CHRDL1, CHUK, CIC, CLEC4C, CMTR2, CNN2, CNOT1, CNOT4, CNOT9, COL11A1, COPS4, COX7B2, CREBBP, CSDE1, CSMD3, CTCF, CTDNEP1, CTNNB1, CUL1, CUL2, CYB5B, DACH1, DCHS1, DCUN1D1, DDX3X, DDX5, DHX15, DHX16, DICER1, DIS3, DIXDC1, DKK2, DNAJB5, DNER, DNM1L, DNMT3A, EED, EGFR, EIF1AX, EIF2AK3, EIF2S2, EIF4A1, EIF4A2, ELF3, EMG1, EP300, EPB41L4A, EPHA2, EPS8, ERBB2, ERBB3, ERRFI1, EXO5, EZH2, F5, FAM234B, FANCM, FAT1, FBN2, FBXW7, FCER1G, FGFR1, FGFR2, FGFR3, FLT3, FN1, FOXA1, FUBP1, FUS, GALNTL5, GATA3, GGCT, GIGYF2, GK2, GLIPR2, GNPTAB, GNRHR, GOLM1, GOT2, GPS2, GPX7, GRK1, GSE1, GZMA, H2BC17, HDAC1, HERC1, HERC4, HGF, HLA-A, HLA-B, HMCN1, HNRNPA1, HRAS, HSP90AB1, ID3, IDH1, IDH2, IFNGR2, IFT88, IKZF2, INO80C, INPP4A, INPPL1, IWS1, JAK1, JAK2, JUN, KANSL1, KAT8, KATNAL1, KBTBD7, KCNMB4, KDM5C, KDM6A, KEAP1, KLF4, KMT2A, KMT2B, KMT2C, KMT2D, KMT2E, KRAS, KRT15, LAMTOR1, LARP4B, LPAR2, LYN, MAP2K1, MAP2K2, MAP2K4, MAP3K1, MAP4K3, MAPK1, MAX, MB21D2, MBD1, MBD6, MBNL1, MBNL3, MED12, MED23, MEN1, MGA, MKLN1, MOAP1, MORC4, MS4A1, MSI1, MTOR, MYC, MYCN, MYD88, MYL6, MYO1B, MYO6, NAA15, NAA25, NAP1L2, NAP1L4, NCOA2, NCOR1, NEK9, NF1, NF2, NFE2L2, NFE2L3, NIPBL, NIT1, NKX3-1, NME4, NOTCH1, NOTCH2, NPM1, NRAS, NSD1, PBRM1, PCBP1, PCOLCE2, PHF6, PIK3CA, PIK3CB, PIK3R1, POLA2, POT1, PPARD, PPM1D, PPP2R1A, PPP6C, PRKACA, PRKCI, PRPF40A, PSIP1, PTEN, PTH2, PTMS, PTN, PTPN11, RAB18, RAC1, RAF1, RANBP3L, RAPGEF6, RASA1, RB1, RBBP6, RBM10, RBM26, RC3H2, REL, RERE, RFC4, RHEB, RHOA, RIMS2, RIT1, RNF111, RNF43, RPL11, RPL5, RRAS2, RUNX1, RXRA, SARM1, SCAF11, SEC22A, SENP3, SENP8, SETD1B, SETD2, SF3A3, SF3B1, SFPQ, SIN3A, SKAP2, SLC49A4, SMAD2, SMAD3, SMAD4, SMARCA4, SMARCB1, SMARCC2, SNCB, SOS1, SOX4, SOX9, SP3, SPEN, SPOP, SPSB2, STAG2, STK11, STK31, SUFU, TAF1A, TARDBP, TAS2R30, TBL1XR1, TBX3, TCF12, TCF7L2, TET2, TEX11, TFDP2, TGFBR2, THRAP3, TM9SF1, TMCO2, TMED10, TMEM107, TMPO, TNFRSF9, TNRC6B, TP53, TP53BP1, TRAF3, TRIM8, TRIP12, TSC1, TTK, TTR, TUBA3C, U2AF1, UBE2D3, UBR5, UNC13C, UNKL, UPP1, USO1, USP28, USP9X, VHL, VN1R2, VPS33B, WAC, WDR33, WDR47, WT1, WWP1, XPO1, YOD1, ZC3H13, ZDHHC4, ZFHX3, ZFP36L1, ZFP36L2, ZGRF1, ZMYM3, ZMYM4, ZNF234, ZNF268, ZNF292, ZNF318, ZNF345, ZNF600, ZNF750, ZNF800
Column: mmc3.xlsx-Tokheim_2016_ensemble-Supplementary_Table_2_Gold_standard_gene_role_validation_datasets_Tokheim_et_al_2016_Ensemble_Related_to_Figure_2
Caption: gold standard datasets (including overlap with gene roles and tumor-specific gene roles; Figure 2C; **Tables S2**)  Table S2. Gold standard datasets, related to Figure 2

Genes (871): A2ML1, AAMDC, AARSD1, ABAT, ABCA12, ABCA4, ABHD12, ACAN, ACSL1, ACTR5, ACTRT3, ACVR2A, ADAD2, ADAM28, ADAM29, ADAM30, ADAMTS12, ADAMTS16, ADAMTS8, ADAMTSL3, ADAMTSL4, ADGRA2, ADGRB3, ADGRE1, ADGRV1, ADNP2, AGAP1, AGAP2, AHCTF1, AHNAK2, AHR, AJUBA, AKAP8, AKAP8L, AKAP9, ALB, ALG12, ALG8, ALPK2, AMER1, AMPD1, ANGPTL5, ANK1, ANKRD30A, ANKRD35, ANKS1B, ANO1, ANO4, ANO7, AP3M2, APC, APLP2, APOA4, APOB, ARHGAP11A, ARHGAP30, ARHGAP32, ARHGAP35, ARHGEF18, ARHGEF2, ARHGEF3, ARID1A, ARID1B, ARID2, ARNT, ASAP2, ASH2L, ASXL1, ASXL2, ATAD1, ATF7IP, ATG4B, ATL1, ATM, ATP10A, ATP11B, ATP1B2, ATP8B3, ATP9B, ATRX, ATXN1, AVIL, AXIN1, AZGP1, B3GAT1, BAP1, BCAT1, BCL11A, BCL2L1, BCL9, BEST3, BICC1, BIRC2, BIRC3, BMF, BMP8A, BPI, BPIFB2, BRAF, BRD4, BUB1B, C11orf58, C19orf12, CABLES2, CACNA1C, CACNA1F, CACNA2D3, CADM2, CALCR, CAMTA1, CAP1, CAP2, CARHSP1, CASP3, CASP8, CBARP, CCDC170, CCDC39, CCDC66, CCDC93, CCM2L, CCND1, CCNE1, CCSER1, CCT5, CCT8L2, CD163, CD274, CD44, CDC37, CDH1, CDH13, CDH19, CDH20, CDH7, CDH9, CDIN1, CDK12, CDK4, CDKN1A, CDKN1B, CDKN2A, CDKN2B, CDKN2C, CDX2, CECR2, CENPU, CEP126, CEP164, CEP72, CFAP300, CGN, CHD1, CHD5, CHMP2B, CHTOP, CIC, CLASP1, CLDN11, CLEC18B, CLK2, CLXN, CMYA5, CNTNAP2, COL11A1, COL12A1, COL3A1, COL4A1, COL6A3, COMTD1, COPG2, COX4I2, CPEB4, CPM, CPS1, CPSF6, CREBBP, CSMD1, CSMD3, CTCF, CTDP1, CTNNB1, CTSK, CTSS, CTTN, CUBN, CUL3, CYP27B1, CYP4F11, CYP51A1, CYSLTR2, D2HGDH, DAB1, DCC, DCTD, DDX18, DDX3X, DENND2C, DENND4B, DHCR24, DIP2C, DISP3, DKK4, DLG2, DLGAP1, DLGAP2, DMRTA1, DMXL1, DNAH1, DNAH10, DNAH17, DNAH3, DNAH5, DNAH7, DNAH9, DNAI7, DNM2, DNM3, DOCK2, DPP6, DPYD, DSCAM, DSCAML1, DSEL, DSG3, DSP, DTYMK, DYNC1H1, DYNC2H1, EDN1, EEF1AKMT3, EEF2, EGFLAM, EGFR, EIF1AX, EIF2AK4, ELAC1, ELF3, ELOVL2, ENSA, ENTREP3, EP300, EPAS1, EPC2, EPHA2, EPHA7, EPHX3, EPN2, ERBB2, ERBB3, ERBB4, ERCC2, ERG, ERICH1, ERLIN2, ESR1, ETFRF1, ETS1, EXPH5, EYS, F11, F11R, FADD, FAF1, FAM135B, FARP1, FARP2, FAT1, FAT3, FAT4, FBLN1, FBLN2, FBN2, FBXO25, FBXO27, FBXW7, FER, FGF19, FGF4, FGFR1, FGFR2, FGFR3, FGFR4, FGGY, FHIT, FIP1L1, FLG, FLT3, FMN2, FNTA, FOXA1, FOXP1, FOXQ1, FRAS1, FRS2, FSIP2, FUBP1, GAB2, GAB4, GALNTL6, GALR1, GATA3, GATA4, GATA6, GBA1, GINS1, GJA8, GLB1, GLB1L2, GLB1L3, GLIS3, GMDS, GMPR, GNA11, GNAQ, GOLPH3L, GPC5, GPR160, GRB7, GRIA4, GRID2, GRIN2B, GSE1, HAPSTR1, HCN3, HDLBP, HELZ2, HEPHL1, HERC2, HEYL, HGSNAT, HIVEP3, HM13, HMCN1, HMGCS2, HNRNPA3, HOOK3, HORMAD1, HPCAL4, HRAS, HRNR, HSPG2, HTR3A, HTR3B, HUWE1, ID1, IDH1, IGF2, IGSF3, IGSF9B, IKBKB, IKZF2, IL6ST, ILF3, ING5, INSR, INTS4, IQGAP1, IQGAP2, IRAG2, IRF2, ITGA10, ITGAV, ITGB4, ITPR1, IVL, JAK2, JPH2, JUN, KAT6A, KAZN, KCNIP4, KCNQ1, KCTD1, KCTD14, KCTD21, KDM5C, KDM6A, KEAP1, KEL, KIDINS220, KIF1A, KIF26B, KIF2B, KIF4B, KIF5C, KIF7, KIT, KLF14, KLF5, KLHDC9, KLLN, KMT2A, KMT2C, KMT2D, KNDC1, KRAS, KRT12, KRTCAP2, L3MBTL2, LAMA3, LAMA5, LAMC3, LANCL2, LATS2, LETM1, LETM2, LGSN, LINGO2, LIPI, LLGL2, LMNA, LMNTD1, LPAR6, LPIN2, LRP1B, LRP2, LRRC10, LRRC31, LRRIQ1, LRRN1, LRTM1, LTBP2, LTO1, LYPD6B, LYZ, MACF1, MAGEC1, MAML3, MAN1A2, MAP2K1, MAP2K4, MAP3K1, MARCO, MASP1, MBD3L2, MBD3L3, MBD3L4, MBD3L5, MBD5, MBP, MCC, MCL1, MDM2, MDM4, MDN1, MECOM, MED20, MEGF10, MEIS2, MEN1, MET, METTL1, METTL22, MGA, MIEN1, MIPOL1, MITF, MKI67, MKLN1, MMEL1, MPP7, MPPED1, MRGPRD, MRGPRF, MROH8, MRPS10, MSR1, MTAP, MTOR, MTX1, MUC1, MUC2, MUC5B, MUC6, MYC, MYEOV, MYH6, MYH8, MYL12A, MYL12B, MYLIP, MYNN, MYO15A, MYO16, MYO7A, MYOCD, MYOM1, MYOM2, MYSM1, MYT1, NAIP, NALCN, NAV3, NBEA, NCAM2, NCAPD3, NDUFAF8, NDUFC2, NEB, NECTIN4, NEDD9, NEFM, NEIL2, NETO1, NF1, NF2, NFATC1, NFE2L2, NIN, NINL, NKD2, NLRP13, NLRP8, NNMT, NOTCH1, NOTCH2, NOTCH3, NPAP1, NPIPB15, NPR1, NRAS, NRG1, NRXN3, NSD1, NSD3, NT5C1A, NTM, NTNG1, NUP107, NXPE4, OBSCN, OCLN, OMA1, OPCML, OR10H1, OR4F21, OR4M1, ORC4, OS9, OTUB1, OXCT1, PABPC4, PACSIN2, PAN3, PAOX, PARD3, PARD3B, PARP11, PAX8, PBRM1, PCCA, PCDH9, PCDHB8, PCSK7, PDE4D, PDE4DIP, PDGFRA, PDX1, PEX1, PEX5L, PFDN2, PGAP3, PGC, PHC3, PHF3, PHF7, PHGDH, PHRF1, PI4KB, PIK3C2B, PIK3CA, PIK3R1, PKDREJ, PKLR, PLAT, PLCG1, PLEKHF1, PLEKHG2, PLEKHG4B, PLPPR4, PLXNB2, PMFBP1, PMM2, PNMT, PODXL, POGZ, POLB, POMK, POP4, POTEA, POTEG, POTEH, POU1F1, POU5F1B, PPARG, PPDPF, PPFIA1, PPFIA2, PPIE, PPP1R16B, PPP1R1B, PPP2R1A, PPP2R2A, PPP6C, PRDM16, PRIMPOL, PRKAR1A, PRKCI, PRKN, PROS1, PSMD7, PTEN, PTGER4, PTPN13, PTPRB, PTPRD, PTPRH, PTPRN2, PXDN, PZP, QKI, RAB3IP, RAB8A, RALGAPB, RASA3, RB1, RBFOX1, RBM10, RCBTB2, RECK, REG4, RELN, RET, RHOA, RHOB, RNF144B, RNF170, RNF43, ROBO1, ROBO2, RP1L1, RPS21, RPTN, RTL1, RTTN, RUNDC3A, RXRA, RYBP, RYR1, RYR2, RYR3, S100A1, S100A13, S100A14, S100A16, S100A2, S100A3, S100A4, S100A5, S100A6, SACK1D, SALL3, SAMD4B, SAMD7, SAMD8, SAMD9L, SAMSN1, SAP30BP, SASH1, SAT2, SAV1, SBNO2, SCAMP3, SCN10A, SCUBE1, SDHA, SDK1, SEC61G, SEC62, SEC63, SELP, SEMA4B, SERPINA1, SETD2, SETDB1, SF3B1, SHBG, SIK3, SINHCAF, SIPA1L3, SKIL, SLC12A7, SLC1A3, SLC20A2, SLC22A14, SLC32A1, SLC34A1, SLC35E3, SLC38A10, SLC45A3, SLC4A1, SLC4A11, SLC6A18, SLC6A19, SLC6A3, SLC7A14, SLC9A3, SLIT2, SMAD3, SMAD4, SMARCA4, SMURF1, SNAI2, SNED1, SNX13, SOX17, SOX4, SOX9, SPAG17, SPATA31A6, SPECC1, SPEN, SPG11, SPHKAP, SPOP, SPTA1, SPTAN1, SPTBN5, STAB2, STAG2, STARD3, STAT6, STK11, SUMF1, SUPT5H, SYCP1, SYNE1, TAB2, TACC3, TACSTD2, TAF1L, TAF3, TARS2, TAS1R2, TBX15, TCAP, TCF7L2, TDRP, TECPR1, TECTA, TEPSIN, TERT, TFPI2, TGFBR2, TGIF1, TGM2, THAP4, THBS2, THBS3, THRSP, THSD1, THSD7A, THSD7B, TIAM2, TLN1, TMCO5A, TMEM114, TMEM132B, TMEM132D, TMEM186, TMEM8B, TMPRSS15, TMPRSS2, TMX3, TNFSF10, TNIK, TOP2A, TP53, TPCN2, TPO, TPTE, TPX2, TRERF1, TRIM16, TRIM46, TRIML1, TRIML2, TRPC6, TRRAP, TSC1, TSFM, TSGA13, TSPAN31, TSTD1, TTLL13, TTLL9, TTN, TUBA3C, TUBB8, TUBD1, TUBGCP6, TULP4, TUSC3, UBR4, UBTF, UNC13B, UNC79, URAD, URI1, USF1, USH2A, USP12, USP17L2, USP28, USP35, USP7, UST, VAV3, VCAM1, VDAC3, VEGFA, VEGFC, VGLL3, VGLL4, VHL, VOPP1, VPS13D, VPS50, VSTM2A, VSTM2B, WDR17, WDR7, WDR87, WNK1, WNT7A, WWOX, XIRP2, XPO7, YAP1, YEATS4, YWHAZ, ZBTB16, ZBTB46, ZBTB7B, ZC3H13, ZC3H7A, ZC3H7B, ZEB1, ZFHX3, ZFHX4, ZFP36L1, ZFP42, ZIC2, ZKSCAN1, ZMYND11, ZMYND8, ZNF217, ZNF236, ZNF292, ZNF3, ZNF407, ZNF521, ZNF536, ZNF557, ZNF596, ZNF703, ZNF750, ZNF831, ZNRF3, ZSCAN21
Column: mmc8.xlsx-SupplementaryTable5_PanCancerSY-Unnamed_1
Caption: the integrated somatic mutation matrices for TCGA cancer types were used to construct GRNs (**Table S7**)  Table S7. Mechanistic and causal regulatory interactions from TCGA Pan-Cancer SYGNAL network, related to Figure 5

Genes (473): AEBP2, AHR, ALX3, AR, ARID3A, ARID3C, ARID5A, ARID5B, ARNT, ARNT2, ASCL1, ASCL2, ASCL4, ATF1, ATF2, ATF3, ATF5, ATF6, ATF7, ATOH8, BACH1, BACH2, BATF, BATF3, BBX, BCL6, BCL6B, BHLHA15, BHLHE22, BMAL1, BMAL2, CDC5L, CEBPA, CEBPB, CEBPD, CEBPE, CEBPG, CEBPZ, CENPX, CLOCK, CPEB1, CREB1, CREB3, CREB3L1, CREB3L2, CREB3L3, CREB3L4, CREM, CTCFL, CUX2, DBP, DDIT3, DEAF1, DLX1, DLX4, DMRTA1, E2F1, E2F2, E2F3, E2F4, E2F5, E2F6, E2F7, E2F8, E4F1, EBF1, EBF4, EGR1, EGR2, EGR3, EGR4, EHF, ELF1, ELF2, ELF3, ELF4, ELK1, ELK3, ELK4, ERF, ERG, ESR1, ESR2, ESRRA, ESRRG, ETS1, ETS2, ETV1, ETV2, ETV3, ETV3L, ETV4, ETV5, ETV6, ETV7, FEV, FLI1, FOXA1, FOXA2, FOXA3, FOXC1, FOXD1, FOXD2, FOXD3, FOXD4, FOXD4L1, FOXF1, FOXF2, FOXJ1, FOXJ2, FOXJ3, FOXK1, FOXL1, FOXL2, FOXO1, FOXO3, FOXO4, FOXP1, FOXP2, FOXP3, FOXP4, FOXQ1, GABPA, GATA3, GATA5, GATA6, GFI1B, GLI1, GLI2, GLI3, GLI4, GLIS1, GLIS2, GLIS3, GMEB1, GMEB2, GRHL1, GRHL3, HES4, HES6, HEY2, HEYL, HIC1, HIC2, HIF1A, HINFP, HIVEP2, HIVEP3, HLF, HLX, HMBOX1, HNF1A, HNF4A, HNF4G, HOMEZ, HOXA11, HOXA13, HOXA3, HOXA4, HOXA6, HOXB2, HOXB3, HOXB7, HOXB8, HOXB9, HOXC10, HOXC11, HOXC5, HOXC6, HOXC9, HOXD10, HOXD11, HOXD13, HOXD9, HSF4, IKZF1, IKZF2, IKZF3, IKZF4, IKZF5, INSM1, IRF1, IRF2, IRF3, IRF4, IRF5, IRF6, IRF7, IRF8, IRF9, IRX2, IRX4, ISL1, JDP2, KLF1, KLF10, KLF11, KLF12, KLF13, KLF14, KLF15, KLF16, KLF17, KLF2, KLF3, KLF4, KLF5, KLF6, KLF7, KLF8, KLF9, LBX2, LEF1, LHX4, LHX6, LYL1, MAF, MAFA, MAFB, MAFG, MAX, MECOM, MECP2, MEF2A, MEF2B, MEF2C, MEF2D, MEOX1, MEOX2, MESP1, MGA, MITF, MLX, MLXIP, MLXIPL, MNT, MSX2, MTERF1, MTF1, MXD1, MXD3, MXI1, MYB, MYBL1, MYBL2, MYC, MYCL, MYCN, MYF6, MYOD1, MYOG, MZF1, NANOG, NFAT5, NFATC1, NFATC2, NFATC3, NFATC4, NFE2, NFE2L2, NFE2L3, NFIA, NFIC, NFKB1, NFKB2, NFYA, NFYB, NFYC, NHLH1, NKX2-5, NPAS1, NR1H3, NR1H4, NR1I2, NR1I3, NR2C1, NR2C2, NR2F1, NR2F2, NR2F6, NR3C1, NR3C2, NRF1, NRL, OSR1, OTP, OTX1, OVOL1, OVOL2, PATZ1, PAX6, PAX9, PBX1, PBX2, PBX4, PDX1, PGR, PITX1, PKNOX1, PKNOX2, PLAG1, PLAGL1, PLAGL2, POU2F1, POU2F2, POU3F1, POU5F1B, POU6F2, PPARA, PPARG, PRDM1, PRDM4, PROX1, PRRX1, PRRX2, PURA, RARA, RARB, RARG, REL, RELB, REST, RFX1, RFX2, RFX3, RFX4, RFX5, RFX7, RORA, RORC, RREB1, RUNX2, RUNX3, RXRB, RXRG, SATB1, SIX1, SMAD1, SMAD3, SMAD4, SMAD5, SMAD9, SNAPC4, SOX11, SOX12, SOX13, SOX15, SOX17, SOX18, SOX2, SOX21, SOX5, SOX6, SOX7, SOX8, SOX9, SP1, SP100, SP2, SP3, SP4, SP5, SP6, SP7, SP8, SP9, SPDEF, SPI1, SPIB, SPIC, STAT1, STAT2, STAT3, STAT4, STAT5A, STAT5B, STAT6, TAL1, TBPL1, TBX1, TBX10, TBX20, TBX21, TBX5, TCF12, TCF21, TCF3, TCF4, TCF7, TCF7L1, TCF7L2, TEAD1, TEAD2, TEAD3, TEAD4, TEF, TERF1, TFAP2A, TFAP2C, TFAP2E, TFAP4, TFCP2, TFCP2L1, TFEB, TFEC, TGIF2, THRA, TP53, TP63, TP73, USF1, VAX2, VDR, VEZF1, WT1, YY1, YY2, ZBED2, ZBED3, ZBED4, ZBTB14, ZBTB16, ZBTB26, ZBTB32, ZBTB37, ZBTB4, ZBTB42, ZBTB47, ZBTB7A, ZBTB7B, ZBTB7C, ZEB1, ZFAT, ZFPM2, ZFX, ZFY, ZHX1, ZHX3, ZIC1, ZIC2, ZIC5, ZKSCAN3, ZNF143, ZNF148, ZNF213, ZNF217, ZNF219, ZNF263, ZNF281, ZNF333, ZNF35, ZNF354C, ZNF410, ZNF414, ZNF423, ZNF511, ZNF516, ZNF524, ZNF536, ZNF577, ZNF580, ZNF581, ZNF614, ZNF649, ZNF683, ZNF691, ZNF740, ZNF75D, ZNF76, ZNF784, ZNF8, ZSCAN26, ZSCAN5A
Column: mmc8.xlsx-SupplementaryTable5_PanCancerSY-Unnamed_4

Paper: PMC10162952 (part 4 of 4)
